Source: Rummagene, which extracts columns of genes from supplementary tables. Genes are given as human symbols even where the study used another organism, and not in the table's order.

Genes (26): PAX2 PAX3 PAX4 PAX5 PAX6 PAX7 PAX8 PAX9 SOX10 SOX11 SOX12 SOX13 SOX14 SOX15 SOX17 SOX18 SOX2 SOX21 SOX3 SOX30 SOX4 SOX5 SOX6 SOX7 SOX8 SOX9
Column: 41598_2024_Article_76732.nxml-Table_1-Unnamed_0

Genes (163): ACVR1 ACVR1B ACVR1C ACVR2A ACVR2B ACVRL1 AMHR2 ATM ATR ATRIP ATRX BLM BMP10 BMP15 BMP2 BMP3 BMP4 BMP5 BMP6 BMP7 BMP8A BMP8B BMPER BMPR1A BMPR1B BMPR2 BRCA1 BRCA2 CHD3 CHD4 CHEK1 CTC1 DAXX DCLRE1B DKC1 ERCC1 EXO1 FANCA FANCD2 FANCM FEN1 GAR1 GDF1 GDF10 GDF11 GDF15 GDF2 GDF3 GDF5 GDF6 GDF7 GDF9 H2AX HUS1 INHA INHBA INHBB INHBC INHBE LEFTY1 LEFTY2 LIG1 LIG3 LIG4 MAD2L2 MDC1 MND1 MRE11 MUS81 NAF1 NBN NHEJ1 NHP2 NODAL NOP10 NR2C2 NSMCE2 PARP1 PAX1 PAX2 PAX3 PAX4 PAX5 PAX6 PAX7 PAX8 PAX9 PAXX PCNA PNMA2 POLD1 POLD2 POLD3 POLD4 POT1 PSMC3IP RAD1 RAD51 RAD52 RAD9A RAD9B RB1 REV3L RFC1 RFC2 RFC3 RFC4 RFC5 RIF1 RMI1 RTEL1 SHLD1 SHLD2 SHLD3 SLX1A SLX4 SLX4IP SMC5 SMC6 SOX1 SOX10 SOX11 SOX12 SOX13 SOX14 SOX15 SOX17 SOX18 SOX2 SOX21 SOX3 SOX30 SOX4 SOX5 SOX6 SOX7 SOX8 SOX9 STN1 SUN1 SUN2 TEN1 TEP1 TERT TGFB1 TGFB2 TGFB3 TGFBR1 TGFBR2 TGFBR3 TIMELESS TINF2 TIPIN TOP3A TP53 TP53BP1 TPP1 WRAP53 WRN XRCC4 XRCC5 XRCC6 ZNF827
Column: 41598_2024_76732_MOESM1_ESM.xlsx-SI_1-Unnamed_3

Genes (170): ACD ACVR1 ACVR1B ACVR1C ACVR2A ACVR2B ACVRL1 AMHR2 ATM ATR ATRIP ATRX BLM BMP10 BMP15 BMP2 BMP3 BMP4 BMP5 BMP6 BMP7 BMP8A BMP8B BMPER BMPR1A BMPR1B BMPR2 BRCA1 BRCA2 CHD3 CHD4 CHEK1 COIL CTC1 DAXX DCLRE1B DKC1 ERCC1 EXO1 FANCA FANCD2 FANCM FEN1 GAR1 GDF1 GDF10 GDF11 GDF15 GDF2 GDF3 GDF5 GDF6 GDF7 GDF9 H2AX HUS1 INHA INHBA INHBB INHBC INHBE LEFTY1 LEFTY2 LIG1 LIG3 LIG4 MAD2L2 MDC1 MND1 MRE11 MUS81 NAF1 NBN NHEJ1 NHP2 NODAL NOP10 NR2C2 NR2F2 NSMCE2 PARP1 PAX1 PAX2 PAX3 PAX4 PAX5 PAX6 PAX7 PAX8 PAX9 PAXX PCNA PNMA2 POLD1 POLD2 POLD3 POLD4 POT1 PRKDC PSMC3IP RAD1 RAD51 RAD52 RAD9A RAD9B RB1 RBBP8 REV3L RFC1 RFC2 RFC3 RFC4 RFC5 RIF1 RMI1 RTEL1 SHLD1 SHLD2 SHLD3 SLX1A SLX4 SLX4IP SMC5 SMC6 SOX1 SOX10 SOX11 SOX12 SOX13 SOX14 SOX15 SOX17 SOX18 SOX2 SOX21 SOX3 SOX30 SOX4 SOX5 SOX6 SOX7 SOX8 SOX9 STN1 SUN1 SUN2 TEN1 TEP1 TERF1 TERF2 TERF2IP TERT TGFB1 TGFB2 TGFB3 TGFBR1 TGFBR2 TGFBR3 TIMELESS TINF2 TIPIN TOP3A TP53 TP53BP1 WRAP53 WRN XRCC4 XRCC5 XRCC6 ZNF827
Column: 41598_2024_76732_MOESM1_ESM.xlsx-SI_1-Unnamed_4

Genes (13): PAX1 PAX2 PAX5 PAX6 PAX7 PAX9 SOX10 SOX11 SOX14 SOX2 SOX4 SOX5 SOX6
Column: 41598_2024_76732_MOESM3_ESM.xlsx-SI_3-Unnamed_1

Genes (32): BMP10 BMP15 BMP2 BMP3 BMP4 BMP5 BMP6 BMP7 BMP8A BMP8B BMPER GDF1 GDF10 GDF11 GDF15 GDF2 GDF3 GDF5 GDF6 GDF7 GDF9 INHA INHBA INHBB INHBC INHBE LEFTY1 LEFTY2 NODAL TGFB1 TGFB2 TGFB3
Column: 41598_2024_76732_MOESM4_ESM.xlsx-SI_4-Unnamed_1; 41598_2024_76732_MOESM5_ESM.xlsx-SI_5-Unnamed_1

Genes (7): ACVR1 ACVR1B ACVR1C ACVRL1 BMPR1A BMPR1B TGFBR1
Column: 41598_2024_76732_MOESM6_ESM.xlsx-SI_6-Unnamed_1

Paper: PMC11531527
